Paper: PMC12753904
Gene lists read by software from the paper's tables and supplementary files (Rummagene). Names were converted to human gene symbols, whatever the organism studied; row order is not kept.

Column: fphar-16-1663323.nxml-TABLE_1-Gene_symbol
Genes (20): AR, AURKA, DHFR, EGFR, ERBB4, ESR1, FGFR1, FGFR2, GSTM1, IL2, KDR, KIT, MAP2K1, MAPK1, MDM2, MET, MMP2, PIK3CG, PTPN11, SRC

Column: DataSheet1.docx-0-Gene_Symbol
Genes (96): ABL1, ADH1B, ADH1C, AKR1C3, AKT2, ALB, ALDH2, ANXA5, APAF1, AR, AURKA, BCL2L1, BIRC7, BMP2, CASP1, CASP3, CBS, CCNA2, CDK2, CDK6, CTSB, CTSK, DAPK1, DHFR, EGFR, EIF4E, ELANE, EPHB4, ERBB4, ESR1, ESR2, F2, FGFR1, FGFR2, GSK3B, GSTM1, GSTP1, HMGCR, HMOX1, HPRT1, HSP90AA1, HSP90AB1, HSPA8, IGF1, IGF1R, IL2, JAK2, KDR, KIT, LCK, LCN2, MAP2K1, MAPK1, MAPK10, MAPK14, MAPK8, MDM2, MET, MME, MMP12, MMP13, MMP2, MMP3, MMP7, MMP9, MTAP, MTHFD1, NOS2, NQO1, NR3C1, PARP1, PGR, PIK3CG, PIM1, PLAU, PLK1, PPARD, PSAP, PTPN11, RARA, RARB, REN, RXRA, S100A9, SERPINA1, SHBG, SOD2, SRC, STAT1, SYK, TEK, TGFB2, TGFBR1, TTR, TYMS, XIAP
